Paper: PMC4865092
Gene lists read by software from the paper's tables and supplementary files (Rummagene). Names were converted to human gene symbols, whatever the organism studied; row order is not kept.

Column: pone.0154943.s001.xlsx-Non-integenic-SYMBOL
Caption: GWAS table containing all non-intergenic SNPs of KD CAA in this study.Major (D) and minor (d) alleles were shown in the Alleles column. The major SNP allele frequency in cases and controls were indicated in the F_A and F_U columns, respectively. OR represents the odds ratio. The p-values of Chi-squared test were indicated in the P column.(XLSX)  Click here for additional data file
Genes (253): ACAP2, ACSS3, ACTG2, ADAMTS16, ADAMTSL1, ADAT2, ADCY2, ADD2, AGPAT5, AKNAD1, ALCAM, ANKRD44, ANTXR1, ARHGEF11, ARMC9, ARRDC4, ASB3, ASTN1, ATAD2B, B3GALT5, BCAS3, BCL11B, CA10, CACNA2D3, CACNB2, CALCRL, CAMK1D, CAMK2D, CAP2, CAPN10, CARMIL1, CBL, CCDC197, CCSER1, CD59, CDH13, CDHR2, CELSR1, CLYBL, CMIP, CNTNAP2, COBL, COL19A1, COL24A1, COL7A1, COLEC12, CPNE4, CSMD1, CSMD2, CTDSPL2, CTIF, CYP2J2, DAB1, DLG2, DNAJC13, DOCK1, DOK6, DTNB, EIF4H, ELMO1, ELMOD2, ENPP2, ENTREP2, ESS2, FAM114A1, FAM47E, FARS2, FBXO45, FERD3L, FGL1, FHAD1, FLT3, FOXP4, FRMD4B, FYB1, GABRB3, GALNT10, GALNT18, GAS7, GMDS, GNA14, GPRIN1, GRID2, GRK5, GRM1, HAS1, HHAT, HNF4A, HNF4G, HPCAL1, HSD17B12, HSPBAP1, HUNK, HYDIN, ICA1, ICAM3, IFITM2, IFT22, ILKAP, INSC, IQUB, KCND2, KCNH2, KCNH7, KCNIP4, KCNK1, KCNK10, KCNN3, KIRREL3, KRT8, KRT83, KSR2, L3MBTL4, LDLRAD3, LDLRAD4, LINGO2, LMCD1, LMTK2, LPP, LRIG1, LRRC1, LRRC20, LTBP1, MACROD2, MAGI1, MAGI2, MARK2, MAST4, MBOAT1, MDGA1, MDGA2, MEGF10, MEGF6, MESP2, MGAT5, MOCOS, MPPE1, MRPS15, MTMR7, MUSK, MYH14, MYO10, MYO18B, MYO3B, MYO7B, NAV2, NCEH1, NDUFA5, NEBL, NEGR1, NIPAL2, NLRC5, NPAS3, NRDC, NRXN3, OPCML, P3H3, PARP15, PCED1B, PCTP, PDE4B, PHACTR3, PLCL2, PLCXD3, PLEKHA2, PLEKHG1, PLPP4, POLR2A, POU6F2, PPFIBP2, PRELID2, PRICKLE2, PRKN, PRR16, PRTFDC1, PRTG, PTPRO, RARRES1, RASGRF1, RBFOX1, RBFOX3, RCOR2, RMDN2, ROBO2, ROCK2, RPTOR, RYK, RYR2, SCEL, SCN5A, SEMA3A, SEMA5A, SERPINI1, SETBP1, SFMBT2, SGF29, SHROOM3, SLC23A2, SLC24A2, SLC25A21, SLC39A11, SLC44A3, SLC44A5, SLC46A3, SLC49A4, SLC9A9, SLIT2, SNTG1, SNX4, SORBS1, SPNS3, STAMBP, STAU2, STK32B, SYNPO2, TAOK1, TGFBR2, THADA, THRB, THSD4, TIAM1, TIAM2, TLL2, TMPRSS15, TMTC2, TNFRSF1B, TNS2, TNS4, TRAF5, TRAPPC9, TRIM33, TSHZ2, TTC7A, TUBA3C, UBE2E2, UBE2L6, UBXN2A, USP25, USP28, VAC14, WWOX, YWHAQ, ZBTB20, ZBTB4, ZBTB7C, ZCCHC24, ZDHHC18, ZNF133, ZNF471, ZNF618, ZNF804B, ZNF90, ZW10
